Gene lists read by software from the paper's tables and supplementary files (Rummagene). Names were converted to human gene symbols, whatever the organism studied; row order is not kept.

Genes (78): VNN1, KIF1A, SCN4A, GDF7, SLCO2B1, TNFRSF4, TRPM5, TMEM119, TNFRSF9, KIT, GPC5, NEURL3, CX3CL1, SLC52A1, ELAVL2, LRATD1, FAM43B, TXLNB, MMP10, CXCL12, CEACAM21, NPTX1, NPC1L1, CD38, PCSK1N, VIPR1, TRAF1, TNFSF15, RCSD1, INHBB, CD74, ADGRF5, CD34, EPHB1, TFPI2, PALD1, RGCC, MSR1, RRAD, IL1A, GREB1, HSPA6, VAT1L, ARHGEF4, SELPLG, IL10RA, A2M, EBI3, NGFR, KCNN2, TNFSF18, OR2I1, TPBGL, TUBB2B, CCL2, WWC1, CXCL5, ICOSLG, TFAP2A, FABP4, C17orf107, DNAI3, FXYD6, HR, IL18RAP, SELE, SLC16A6, CD200R1, CD69, NCALD, LMTK3, SNCB, VCAM1, CBLN2, FREM3, CXCR4, LCP2, KCP
Column: ACEL-23-e14095-s002.pdf-1-Gene_ID

Genes (79): CXCL5, TFPI2, MMP10, VIPR1, PCSK1N, NGFR, HSPA6, MSR1, TNFRSF4, OR2I1, TUBB2B, FREM3, DNAI3, RRAD, SLCO2B1, CEACAM21, INHBB, CCL2, IL18RAP, VCAM1, PALD1, KCNN2, EBI3, LRATD1, FAM43B, FABP4, TFAP2A, ELAVL2, KIT, CX3CL1, CD38, TNFRSF9, TPBGL, GDF7, ARHGEF4, IL10RA, KIF1A, RCSD1, CD200R1, RGCC, EPHB1, A2M, HR, KCP, SELPLG, TRPM5, NEURL3, CXCL12, NPTX1, IL1A, WWC1, TRAF1, LCP2, C17orf107, CBLN2, SELE, CD74, VAT1L, GPC5, CXCR4, SLC16A6, GREB1, TXLNB, VNN1, LMTK3, TNFSF15, SNCB, TNFSF18, NPC1L1, ADGRF5, NCALD, CD34, ICOSLG, TMEM119, CD69, MMP23B, SCN4A, FXYD6, SLC52A1
Column: ACEL-23-e14095-s002.pdf-1-GeneName

Genes (85): HOXD1, DAPK2, CADM1, SLC7A14, PAPPA, CPA3, EFCC1, IL32, VTN, TMEFF2, SEMA6D, CDH6, ADAMTS18, CPM, FILIP1, BAIAP2L2, CXCL2, GALNT18, NEURL2, ARC, PLEKHB1, SYTL2, N4BP3, PTGIR, ITGA11, MAP7D2, DCAF4L1, LTB, CCL20, CHN2, HTR2B, LGALS3BP, CXCL6, ADRA1B, CACNG7, GMFG, AFF2, ZNF625, DISP2, FNDC10, PAPLN, TSPAN11, SLC2A12, SLC16A8, DRAXIN, ANOS1, TTBK1, HDAC9, GALNT15, RASGRP1, TGFB2, ATF3, SPINT2, CEND1, PLA2G4C, ANO9, PCDH17, MYO7A, POU2F2, DUSP2, CSGALNACT1, DOC2B, NTN1, COL21A1, SMCO3, DTX4, BIRC3, SERTAD4, BDNF, ACHE, LAYN, SNAP91, SGIP1, RASD1, ALDH1A1, PCLO, SLC38A3, DCAF12L1, SPRY1, SLC6A15, ZNF853, CXCL3, ABCA4, LIF, BRSK2
Column: ACEL-23-e14095-s002.pdf-2-ENSG00000189056; ACEL-23-e14095-s002.pdf-2-RELN

Genes (79): ZNF667, SULT4A1, BMP4, PDE2A, APOE, ECM1, KALRN, CCN1, TMEM217, CDH13, EHD3, AFF3, HSPA1A, EDN1, LBH, PDGFB, OCLN, SULF2, CTSS, SHISA3, PCDHA6, HS6ST2, INPP5J, DIRAS3, CASKIN1, PCDHB10, NCAM2, DIPK2B, RASGRP3, TMOD2, SLCO3A1, CYTL1, S1PR2, PRSS12, TACSTD2, SYNGR3, FMNL1, CDC50B, NTN4, PCDHB13, LAMC2, ZP3, TCIM, LZTS3, ULBP1, NUAK2, CFAP57, MAGEL2, ADRB1, ZNF154, RAB36, NR6A1, FILIP1L, SNCAIP, FAM131B, KIAA1755, BHLHE41, PDE1C, BST1, KIF19, PYGM, OLFML3, C6orf132, FOSB, H4C8, CHST1, CDH15, ENTREP1, OVGP1, NKAPL, SLC16A9, PGAP4, PNMA8A, SELP, MAMDC2, MMP1, MAL2, CREG2, LOC102723996
Column: ACEL-23-e14095-s002.pdf-3-ENSG00000112149

Genes (79): NR6A1, PDE2A, PDGFB, SNCAIP, LBH, DIRAS3, SULF2, NUAK2, PCDHB10, MAL2, CASKIN1, CDH13, ZNF667, CYTL1, C6orf132, RAB36, DIPK2B, MAGEL2, MMP1, LZTS3, HS6ST2, BMP4, NTN4, ZP3, RASGRP3, APOE, MAMDC2, EDN1, EHD3, NCAM2, FOSB, PRSS12, TCIM, CDH15, PGAP4, H4C8, NKAPL, OVGP1, INPP5J, PNMA8A, HSPA1A, CHST1, BHLHE41, SLCO3A1, FAM131B, SULT4A1, FILIP1L, SELP, ADRB1, BST1, PDE1C, ZNF154, CDC50B, SHISA3, ULBP1, PYGM, OLFML3, SYNGR3, CFAP57, AFF3, S1PR2, LAMC2, FMNL1, CASP12, TMEM217, CREG2, CTSS, TACSTD2, KIF19, KIAA1755, CCN1, ENTREP1, PCDHA6, PCDHB13, OCLN, SLC16A9, ECM1, TMOD2, KALRN
Column: ACEL-23-e14095-s002.pdf-3-CD83

Genes (85): HLA-F, KCNN3, CTHRC1, ABTB2, VASN, PDE6B, PNPLA3, NUAK1, ARHGEF40, EBF4, CXCL8, CAMSAP3, FBLN7, USP51, H2BC15, ANGPT2, FGFR4, CELSR1, ZFHX2, CDK20, GDF6, RSPO3, PKD1L1, AMPD3, JUNB, H2BC5, TMEM59L, PCDHGA4, GPX3, ARL4C, RENBP, TMEM163, SHC2, SEPTIN4, PRDM1, PTPRU, HSPA1B, PPP1R9A, CITED2, TNFSF4, ADM2, CAMK1D, CSF1, PIP5KL1, COL8A1, KSR2, TSPAN15, SCN3B, HLA-B, KLHL35, KAZN, NACAD, CELSR3, GYPC, CYP27B1, PCDH12, ADAM12, DUSP8, CXCL1, ANO2, BGN, SARM1, SLC22A23, LPAR2, P2RY1, INHBA, ZNF365, EMILIN1, PRR16, PDE4D, CCND2, PDZD2, ZNF442, CHD9NB, ZNF704, SERPINE2, EPHX4, C2CD4B, FRMD6, ANTXR1, FBXO32, DIO2, LYVE1, MAN1C1, NOCT
Column: ACEL-23-e14095-s002.pdf-4-ENSG00000157240

Genes (84): PDZD2, ABTB2, ZNF704, GDF6, ANGPT2, CSF1, CXCL8, NOCT, CAMK1D, CCND2, TNFSF4, TMEM59L, CDK20, AMPD3, TSPAN15, CELSR3, JUNB, VASN, PNPLA3, SEPTIN4, SCN3B, CYP27B1, EPHX4, PRR16, H2BC5, KLHL35, ZNF442, KAZN, LPAR2, RENBP, SERPINE2, EMILIN1, TMEM163, ADM2, PRDM1, NACAD, COL8A1, HLA-F, BGN, ANO2, LYVE1, HSPA1B, PTPRU, PCDHGA4, FGFR4, ZNF365, P2RY1, ZFHX2, C2CD4B, NUAK1, KSR2, EBF4, MAN1C1, FBXO32, GPX3, DUSP8, SLC22A23, ARHGEF40, KCNN3, CELSR1, FBLN7, DIO2, ARL4C, H2BC15, ADAM12, FRMD6, INHBA, CXCL1, SHC2, ANTXR1, PPP1R9A, SARM1, CAMSAP3, USP51, GYPC, PKD1L1, CTHRC1, HLA-B, PDE4D, PCDH12, CITED2, RSPO3, PIP5KL1, PDE6B
Column: ACEL-23-e14095-s002.pdf-4-FZD1

Genes (84): NHLRC1, LRRC23, SAXO2, B3GNT9, MYL9, IRAK2, CERS4, DUSP1, PLK2, MAFB, PGF, GDF15, COL1A2, ZC3H12A, PTGIS, GBP4, CCN2, FAS, H2AC6, FICD, TRO, PCDHGB4, STC1, APC2, RTL5, MAPK8IP1, ZFHX4, VGLL3, CPE, MATN2, ADAMTS13, NLGN4Y, ICAM1, WNK3, TSPAN18, VRK1, ITGA1, ZNF844, CSMD1, PTGS2, PCDH19, GPRC5B, MAP3K1, ATP6V0A4, KCNJ2, PINLYP, DNAJB9, MGAT5B, GADD45B, VWCE, GGT1, CHSY3, TP53I11, CGREF1, GRIN2D, ELAPOR2, THBS1, CLDN14, TNFAIP3, FCHO1, TGFBR2, HTR1D, PLD6, C5orf34, APLP1, CTSF, EXOC3L1, TM4SF18, DKK3, MMP11, ART4, YPEL2, SCG5, H4C9, JUN, HMOX1, P3H2, LRATD2, CDK6, SLC40A1, MRPL17, SLC7A7, CA11, PDCD1LG2
Column: ACEL-23-e14095-s002.pdf-5-ENSG00000104951; ACEL-23-e14095-s002.pdf-5-IL4I1

Genes (84): COQ3, NRXN3, CKS1B, C4orf46, STIL, DPP4, PHF19, KRT19, GINS4, SMC2, RGS5, DUT, CHAF1B, POLA1, DBF4, ATAD2, FST, KRT80, SPIN4, SYBU, CCDC150, MLIP, ATP2A3, RAB20, GDF3, UBE2T, NQO1, NDC1, ARHGEF39, GALNT12, RFC3, DHFR, PARPBP, IL33R, RBL1, HROB, PCDH7, CCNE2, DNA2, SULT1B1, MMS22L, WDHD1, POC1A, FANCI, CFI, ZGRF1, LPCAT3, ITGB3BP, CKS2, GPSM2, PLCL1, ACYP1, SLC37A2, SUV39H1, WDR76, NEK2, CASP6, COL13A1, HLA-DPB1, CENPL, CIP2A, CENPE, TICRR, HELLS, FIRRM, H2AZ1, FEN1, BARD1, DYNLT5, CHAF1A, BZW1, PSMC3IP, CEP128, MIS18A, C4orf33, MCM3, CCDC15, PIK3CG, ECT2, GINS3, TUBB4B, ENPP1, CYB5R2, TEX15
Column: ACEL-23-e14095-s002.pdf-6-ENSG00000183763; ACEL-23-e14095-s002.pdf-6-TRAIP

Genes (83): AURKA, ATAD5, BRCA2, CDT1, FANCA, MCM7, FOXM1, E2F1, CDCA3, CENPW, CDC6, GSDMC, B4GALT6, RNF125, ESCO2, HASPIN, MCM6, ORC1, TMEM200C, FERMT3, LSM6, PRR11, RPL22L1, SGO1, GABBR2, ANLN, SGO2, TMPO, E2F8, PCLAF, CENPK, RHOU, TACC3, HOPX, MCM8, ZWINT, DARS2, MYEOV, MCM2, AUNIP, ESPL1, PAQR4, CENPM, TEDC1, ETV4, DSCC1, C18orf54, RRM1, KIF23, SH3TC2, KIF18A, FBXO5, INCENP, HMGB2, PROCR, BCL2A1, POLE2, TCF19, MCM5, SAPCD2, TK1, CHRNA5, KIF24, MCM4, CDC7, DNMT3B, RUMY4, VSIG1, SPAAR, NCAPD2, KIF20B, BRCA1, RIBC2, LMNB1, WDR62, CYP1A1, NCAPG2, FOXA1, SMC4, LRRC34, BIRC5, NOS3, MAD2L1
Column: ACEL-23-e14095-s002.pdf-7-ENSG00000154920; ACEL-23-e14095-s002.pdf-7-EME1

Genes (86): MNS1, MTFR2, ERCC6L, SPAG5, GINS1, CDCA8, NUSAP1, KIF22, KIF14, BLM, CSF3, DNAJC22, CDKN3, HMMR, POSTN, CDC20, PIMREG, CDCA2, CENPI, TMEM71, SHCBP1, FANCB, AQP1, KIF11, CENPF, CDK1, PLK4, CDCA5, PLK1, FANCD2, FBXO43, POLQ, CLMP, CKAP2L, CDCA7, C21orf58, UHRF1, TRIP13, DTL, EXO1, NUF2, PCDH18, ASF1B, KIF20A, SKA3, TMEM158, MXD3, PLEK2, KIF2C, CDKN2C, TTK, NEIL3, RAB27B, DHH, GCKR, OIP5, GINS2, TPX2, MYBL2, HEY2, GTSE1, ARHGAP11A, CCNB1, E2F2, CDC45, CENPU, DEPDC1, XRCC2, RAD51AP1, TMT1A, BRIP1, CIT, BMPER, CENPH, PBK, MELK, PRIM1, ELMOD1, MKI67, FAM111B, PIF1, IGFBP1, SACK1D, KIF4A, RAD54L, SKA1
Column: ACEL-23-e14095-s002.pdf-8-ENSG00000161800; ACEL-23-e14095-s002.pdf-8-RACGAP1

Genes (46): MND1, CLSPN, CCNA1, KRT15, SERPIND1, CCNB2, TROAP, TOP2A, RTKN2, ASPM, IQGAP3, SPC24, CDCP1, BUB1, KIF18B, COL17A1, DEPDC1B, PKMYT1, HJURP, GJA4, KIFC1, CDC25C, CCNA2, NCAPG, BUB1B, CEP55, KIF15, EVI2B, ITGB4, G0S2, MCM10, NDC80, RRM2, NOSTRIN, ORC6, APOBEC3B, RUMY2, RUMY1, CENPA, AURKB, SPC25, KNL1, DLGAP5, PSRC1, UBE2C, NUP93
Column: ACEL-23-e14095-s002.pdf-9-ENSG00000121152

Genes (47): CDC25C, PKMYT1, CCNA1, DLGAP5, GJA4, TOP2A, KIF18B, BUB1B, CEP55, CCNB2, CENPA, NDC80, KNL1, SPC25, RRM2, RTKN2, ITGB4, AURKB, SERPIND1, BUB1, ORC6, MCM10, DEPDC1B, MND1, NOSTRIN, CDCP1, SPC24, APOBEC3B, RUMY1, EVI2B, CYP2B6, HJURP, TROAP, ASPM, G0S2, KIF15, UBE2C, CLSPN, COL17A1, NUP93, NCAPG, KIFC1, IQGAP3, KRT15, CCNA2, RUMY2, PSRC1
Column: ACEL-23-e14095-s002.pdf-9-NCAPH

Paper: PMC11019141
